Paper: PMC10761986
Gene lists read by software from the paper's tables and supplementary files (Rummagene). Names were converted to human gene symbols, whatever the organism studied; row order is not kept.

Column: 41467_2023_44175_MOESM8_ESM.xlsx-Supplementary_Table_2-Unnamed_0; 41467_2023_44175_MOESM7_ESM.xlsx-Sheet1-Unnamed_0
Caption: used for data normalization. The sequences of RT-PCR primers are listed in Supplementary Data **6**  Supplementary Data 6
Genes (30): TADA1, MED12, DPAGT1, PDCD10, P4HB, VPS4A, DAZAP2, COP1, SLC44A1, PDCD6IP, WAPL, ATP6V0D1, AP2B1, RBBP6, SNF8, SERINC3, CHMP6, NEK7, SRSF7, PAXIP1, VTA1, UFD1, CAB39, ARNT, ZGRF1, POLE, KLF5, CUL1, SMC3, NOC2L

Column: 41467_2023_44175_MOESM4_ESM.xlsx-Depleted_p0_05_lfc_-0_5-Gene_Symbol
Caption: To identify the enriched/depleted gRNAs and their target genes in the SARS-CoV-**2**  Supplementary Data 2
Genes (84): NOL9, P4HB, SMC3, VPS25, VPS4A, VPS36, VTA1, TADA1, SGF29, POLE, CCDC154, NEK7, TFAP4, LY6E, CAB39, KLF5, EXOC3L2, DAZAP2, USP47, ZNF585A, ZNF567, ASPN, VPS28, WAPL, SERINC3, ANAPC7, TAF6L, OR2AT4, WDR48, GDAP2, TRRAP, ZGRF1, AP2B1, BTAF1, CHMP4B, IFT54, CLTB, PDCD10, MAU2, TAF7L, OR4P4, RFESD, PSMB4, COPS2, TSG101, CSDE1, RPLP1, POLR2A, SERPINB1, UBE2W, PAXIP1, NBR1, RACGAP1, EPG5, CHMP6, PSMD7, TRMT10C, SPATA2L, MYC, HAX1, SNF8, OR5T1, CHMP3, NPPA, DDX10, NOC2L, RAD21, AP2S1, PTCD2, TRAF2, SLC38A11, PDCD6IP, MED12, ARNT, OR2A5, GCNT3, SLC44A1, SMC1A, COP1, CYLC1, RBBP6, EXT1, ANLN, UFD1

Column: 41467_2023_44175_MOESM6_ESM.xlsx-Sheet1-Validated_Twice
Caption: Next, we selected 30 top-ranking candidates, including **4**  Supplementary Data 4
Genes (20): SLC44A1, KLF5, P4HB, MED12, SERINC3, ATP6V0D1, DPAGT1, SRSF7, CAB39, PDCD10, SMC3, CUL1, VTA1, PDCD6IP, WAPL, TADA1, UFD1, DAZAP2, PAXIP1, CHMP6

Column: 41467_2023_44175_MOESM6_ESM.xlsx-Sheet1-Validated_Once
Caption: Next, we selected 30 top-ranking candidates, including **4**  Supplementary Data 4
Genes (5): SNF8, NEK7, ARNT, COP1, VPS4A

Column: 41467_2023_44175_MOESM6_ESM.xlsx-Sheet1-Not_Validated
Caption: Next, we selected 30 top-ranking candidates, including **4**  Supplementary Data 4
Genes (5): POLE, RBBP6, AP2B1, ZGRF1, NOC2L

Column: 41467_2023_44175_MOESM3_ESM.xlsx-Enriched_p0_05_lfc_0_5-Gene_Symbol
Caption: control group, we used the Model-based Analysis of Genome-wide CRISPR/Cas9 Knockout (MAGeCK) as previously described**1**  Supplementary Data 1
Genes (63): RAB7A, SBNO1, RPL24, ACTR2, PPIG, ZCCHC17, CUL5, ISG20L2, CERS3, VPS11, SRSF7, HSD17B11, ZFP14, NAGPA, SNX14, GNPTAB, DDX46, GTF2F2, ATP6V0D1, TMEM165, VPS35, TMEM41B, AP1M1, TOB1, ANKLE2, CCDC22, CUL1, ALG2, RPN2, ATP6AP1, KRTAP25-1, ATP6V1A, CSNK2B, CTSL, ATP6V1B2, DPH6, ATP6V0C, ATP6V1D, VPS29, RSRP1, STX12, DKC1, EOGT, ZC3H8, CERS2, TJP1, TOP1, ATP6V1E1, ARL1, NPC1, DPAGT1, LRPPRC, CRLF3, ZNF639, SUGT1, VAC14, ACE2, OR8H2, SNX27, VPS39, ACTR3, NUP54, CCDC93
